Paper: PMC3564263 (part 1 of 5)
Gene lists read by software from the paper's tables and supplementary files (Rummagene). Names were converted to human gene symbols, whatever the organism studied; row order is not kept.

Column: msb201265-s13.xls-Oct4_Down-RANGRF
Caption: Supplementary File S12
Genes (1206): AAK1, AASDHPPT, ABCB7, ABCB8, ABCC1, ABCC5, ABCD3, ABCF2, ABCF3, ACAA2, ACAD9, ACADL, ACAT2, ACBD4, ACP1, ACP2, ACP3, ACSL3, ACTB, ACTN1, ACTN4, ACTR1A, ACTR2, ACVR2A, ADCK1, ADCY9, ADPRH, AEBP2, AFTPH, AGK, AGO4, AGPAT5, AGTRAP, AHCYL1, AKAP8, AKT2, ALG13, ALG8, ALS2, AMOTL2, ANAPC11, ANAPC5, ANKMY2, ANKRD10, ANKRD17, ANP32A, ANP32E, ANXA2, ANXA9, AP1S1, AP2M1, AP2S1, AP3B1, AP3D1, AP3M1, AP4E1, APPBP2, APPL2, ARAF, ARF1, ARF3, ARHGAP1, ARHGAP18, ARHGAP9, ARHGEF1, ARID1A, ARIH1, ARIH2, ARL6IP1, ARL8B, ARMC1, ARPC4, ARVCF, ASCC2, ASH2L, ASXL2, ATG16L2, ATG2A, ATG2B, ATG4D, ATG7, ATP11B, ATP2B1, ATP5MC2, ATP5PB, ATP6V0D1, ATP6V1E1, ATP6V1F, ATP6V1G1, ATPAF1, ATRX, ATXN10, ATXN2, BACH1, BANF1, BAZ2A, BBX, BCAP29, BCAS2, BCAS3, BCAT1, BCL10, BCL2L1, BCL2L13, BET1, BFAR, BHMT, BHMT2, BIRC6, BLOC1S1, BLOC1S5, BLOC1S6, BMPR1A, BRAF, BRD4, BRD8, BRI3BP, BRWD1, BRWD3, BTBD1, BTF3, BTF3L4, BTRC, BUB1B, BUB3, BUD31, BZW1, C1GALT1C1, CAB39L, CAD, CAND1, CAP1, CAPN1, CAPN12, CAPRIN1, CAPZA1, CAPZA2, CAPZB, CARM1, CASK, CBX1, CBX3, CCDC117, CCDC22, CCDC43, CCDC71, CCDC93, CCNA2, CCNC, CCND3, CCNY, CCT2, CD247, CD2AP, CD320, CD84, CD9, CDC14B, CDC23, CDC42, CDC5L, CDK12, CDK2, CDKL2, CDS1, CDS2, CDV3, CDX2, CDYL2, CECR2, CENPA, CEPT1, CERS6, CFAP20, CFL1, CHEK1, CHERP, CHFR, CHIC2, CHKA, CHM, CHMP2B, CHMP4C, CHUK, CHURC1, CIAO1, CIAPIN1, CISD1, CLASP1, CLASP2, CLCN3, CLCN6, CLDN4, CLINT1, CLPTM1L, CLSTN3, CMTM6, CNBP, CNNM3, CNNM4, CNOT2, CNOT6, CNOT9, CNTF, COMMD10, COMMD9, COPS2, COPS3, COPS7A, COPZ1, COQ10B, COQ5, COQ9, CORO1B, CORO1C, COX10, COX11, COX6B1, COX7A2L, CPEB2, CPOX, CPSF3, CRB3, CREB3, CREBZF, CREG1, CRLS1, CRTAP, CSDE1, CSE1L, CSNK1D, CSNK1E, CSNK1G1, CSNK2A2, CSRP1, CTNNAL1, CTNND1, CTR9, CTSB, CUL2, CUL5, CXADR, CYB5A, CYB5R1, CYC1, CYP20A1, CYP2S1, DAB2, DAD1, DAG1, DAP, DARS1, DCLRE1C, DCTD, DCTN4, DCTN6, DDAH1, DDHD2, DDX1, DDX17, DDX27, DDX49, DDX56, DEDD, DENR, DERL2, DGAT2, DGUOK, DHDDS, DHODH, DHX33, DHX36, DICER1, DIP2B, DKC1, DLAT, DLC1, DNAJA1, DNAJA3, DNAJB6, DNAJC13, DNAJC19, DNAJC2, DNAJC6, DNAJC8, DNMT3B, DOC2A, DOCK5, DOT1L, DPF2, DPH6, DPM1, DPP3, DPP4, DTWD2, DUSP11, DUSP12, DUSP6, DYNC1LI2, DYNLT1, EBPL, ECE2, ECT2, EDC3, EDC4, EED, EEF1B2, EEF1E1, EEF1G, EFNB1, EFTUD2, EGLN1, EHD1, EIF2AK1, EIF2B3, EIF2B5, EIF2S2, EIF3E, EIF4A1, EIF4B, EIF4E, EIF4E2, EIF4EBP2, EIF4G1, EIF4H, EIF5A, ELAC1, ELAVL1, ELF2, ELOA, ELOC, ELP2, ELP3, ELP4, EMC3, ENAH, ENO2, ENPP3, ENTPD5, EPAS1, EPN2, ERAL1, ERF, ERGIC2, ERH, ETAA1, ETF1, ETFA, ETFB, ETNK1, ETV6, EXO1, EXOSC3, EXOSC5, EXTL3, EYA3, FANCL, FARSA, FARSB, FASTKD2, FBXL20, FBXL5, FBXW2, FBXW8, FDX1, FGFR1, FGFR2, FGFR3, FGFR4, FIBP, FKBP1A, FKBP8, FKBP9, FLII, FLNB, FOLR1, FOXN2, FUBP3, FYTTD1, G3BP1, GAB1, GABARAPL1, GABARAPL2, GAK, GANAB, GAPVD1, GATA6, GATAD2A, GCA, GCLM, GDI2, GIPC1, GIT1, GJA1, GLB1, GLG1, GLOD4, GLRX3, GLS2, GMCL1, GMEB1, GMFB, GNA11, GNA13, GNB1, GNL3L, GNPNAT1, GOLGA1, GOLGA7, GOLT1B, GORASP1, GORASP2, GOSR1, GOSR2, GOT2, GPATCH1, GPC4, GPD2, GPKOW, GPR107, GPR137B, GRHL2, GRK6, GRN, GSK3B, GSPT1, GSR, GTF3C2, GTPBP2, GTSE1, GUF1, H1-2, H1-4, H2AC8, H3-3A, HADH, HADHB, HAPLN4, HAT1, HBP1, HDAC1, HDAC3, HDGF, HDHD2, HDLBP, HEATR1, HECTD3, HELLS, HELZ, HEMK1, HERC4, HEXA, HIKESHI, HIRA, HLTF, HMGA2, HMGB1, HNRNPA2B1, HNRNPC, HNRNPDL, HNRNPL, HOMER3, HSD17B4, HSPA4, HSPE1, HUS1, HUWE1, IDE, IDH1, IDH2, IDS, IFRD2, IGF2BP1, IGF2BP2, IGF2R, IKBKG, IKZF5, IL17RD, ILF3, IMMP1L, ING5, INPP5D, INSIG2, INTS10, INTS9, IQGAP1, IQGAP3, IRAK1, ISOC1, ITCH, ITGB1, ITGB1BP1, ITSN1, ITSN2, JARID2, JTB, KBTBD2, KCMF1, KCTD10, KDELR2, KDM7A, KEAP1, KIF16B, KIFAP3, KLF2, KLF5, KLF9, KLHDC2, KLHL27, KPNA6, KPNB1, KRTCAP3, LACTB2, LAMP1, LANCL1, LARP1, LARP4, LARS1, LASP1, LATS1, LATS2, LCP1, LDLR, LEPROTL1, LGALS8, LGTN, LIG3, LIN7C, LLGL1, LMAN1, LMO3, LMTK2, LNPEP, LRR1, LRRC41, LRRFIP2, LSM12, LSM3, LSM5, LUC7L, LYN, LYPLA1, M6PR, MAEA, MAGI1, MAP2K7, MAP3K7, MAP4K3, MAP4K4, MAP4K5, MAPRE1, MARCHF6, MARCHF7, MBOAT1, MBTPS1, MCM10, MCM3, MCUR1, MED1, MED12L, MED13, MED17, MED19, MED22, MED25, MEF2D, MEN1, METAP1, METAP2, METTL1, MEX3C, MFN1, MIER1, MITD1, MOB1A, MOB1B, MOB4, MORF4L1, MPP1, MREG, MRPL17, MRPL19, MRPL3, MRPL30, MRPL4, MRPL44, MRPS10, MRPS2, MRPS23, MRPS25, MRTFA, MSH6, MSMO1, MTA3, MTCH2, MTDH, MTF2, MTHFS, MTMR6, MTMR9, MTO1, MTSS1, MYADM, MYCBP, MYEF2, MYH9, MYL6, MYO1C, MYO9A, MYSM1, NACA, NADK, NAGK, NAP1L1, NAPG, NCK2, NCOA3, NDFIP1, NDRG3, NDUFA8, NDUFB4, NDUFS4, NDUFS6, NECAP1, NEDD1, NEDD4L, NEK1, NEK3, NF2, NFATC2IP, NFYA, NICN1, NID1, NIF3L1, NIPA2, NKRF, NOL6, NOL9, NOLC1, NPLOC4, NPM1, NRAS, NRF1, NSMCE3, NSUN4, NUCKS1, NUDCD1, NUDT16L1, NUDT3, NUDT4, NUFIP2, NUMA1, NUP188, NUP210, NUP37, NUP50, NUP58, NUTF2, OCLN, OGA, OSBPL6, OSBPL8, OSGEPL1, OTUB1, OTUD4, OTUD5, OXA1L, OXCT1, OXSR1, PABPC1, PAFAH1B2, PAK4, PALB2, PAN3, PAPOLA, PARD3, PARP2, PBRM1, PCBP1, PCCB, PCK1, PCMTD1, PCMTD2, PCNP, PCNX3, PDCD6, PDHA1, PDHX, PDSS1, PDXK, PELI2, PELO, PERP, PEX19, PEX7, PFDN2, PFKFB2, PGAM1, PGGT1B, PHB1, PHB2, PHIP, PIGB, PIGN, PIGT, PIGU, PIM1, PINK1, PIP4P1, PIP4P2, PISD, PITPNB, PITPNC1, PKNOX1, PLAA, PLAC9, PLD3, PLEKHF2, PLEKHH1, PLK4, PLP2, PLXNB2, PMPCA, PNPLA6, POLG, POLR1H, POLR3K, POMGNT1, PON2, POU5F1, PPAT, PPFIA1, PPIB, PPIL1, PPM1A, PPM1K, PPM1L, PPP1CC, PPP1R12A, PPP2R1A, PPP2R2A, PPP6C, PPT2, PRC1, PRDX6, PREB, PREPL, PRIM1, PRKAA2, PRKACB, PRKAG1, PRKCZ, PRMT1, PRP4K, PRPF8, PRR14, PRRC2A, PSAP, PSEN1, PSMA5, PSMC6, PSMD10, PSMD11, PSMD13, PSMD2, PSMD8, PSRC1, PTBP1, PTBP3, PTDSS1, PTEN, PTGES3, PTP4A1, PTP4A2, PTPA, PTPN13, PTPN9, PUM1, PUM2, PYCR2, QRICH1, QSOX2, QTRT2, RAB11B, RAB11FIP1, RAB12, RAB14, RAB18, RAB29, RAB3IP, RAB5B, RAB5C, RAB8A, RABEP1, RABGAP1, RAC1, RACGAP1, RAD18, RAD23A, RAD23B, RAN, RAP1A, RARG, RASAL2, RASSF8, RB1CC1, RBBP4, RBBP9, RBM14, RBM26, RBM39, RBM5, RBM7, RBM8A, RBMS1, RBMS2, RBPJ, RBPMS, RCC2, REEP1, REXO2, RFC3, RFC4, RFTN2, RFX1, RING1, RIOX2, RLF, RNF111, RNF13, RNF130, RNF138, RNF167, RNF216, RNF4, RNF41, RNF5, RNMT, RNPC3, ROCK2, RPGR, RPL12, RPL13A, RPL29, RPL31, RPS12, RPS17, RPS24, RPS26, RPS6KA2, RPS6KB1, RRAGD, RREB1, RRM1, RSF1, RTEL1, RTN3, RTN4, RUFY3, RUSC1, RXRA, RXRB, S100PBP, SALL4, SAMD1, SAMD4B, SATB1, SATB2, SBNO1, SC5D, SCAMP2, SCAMP5, SCARB2, SCFD1, SCP2, SCRN3, SCYL3, SDHC, SEC13, SEC24B, SEC24C, SEL1L, SELENOF, SELENOW, SEMA4B, SENP2, SENP3, SEPHS1, SEPTIN7, SEPTIN8, SERBP1, SERF2, SET, SETD2, SETD5, SF1, SF3B2, SF3B3, SF3B5, SFMBT2, SFPQ, SGF29, SGPP1, SGSM1, SH2B3, SH3BP5L, SH3GLB1, SHMT2, SHPRH, SIDT2, SIRT1, SIRT6, SLC11A2, SLC12A2, SLC12A7, SLC1A1, SLC25A16, SLC25A20, SLC25A3, SLC25A46, SLC25A53, SLC28A3, SLC30A6, SLC35A1, SLC35A4, SLC35F2, SLC35G1, SLC37A3, SLC39A2, SLC44A1, SLC44A2, SLC6A6, SLC6A8, SLC7A6, SLC7A6OS, SLK, SLTM, SMAD2, SMAD4, SMAP1, SMARCA4, SMARCAD1, SMARCC1, SMARCD1, SMC6, SMG6, SMG7, SMPDL3A, SMS, SNAP23, SNF8, SNRPB, SNRPF, SNURF, SNX2, SNX22, SNX27, SNX3, SNX30, SNX5, SON, SORD, SOS1, SOX21, SP2, SPAG5, SPAG7, SPCS3, SPNS1, SPPL3, SPRED1, SPSB4, SRFBP1, SRP72, SRPRA, SRRM1, SRSF5, SS18, SSB, SSBP3, SSR1, SSR3, ST6GALNAC4, STAG1, STAG2, STAM2, STARD10, STARD4, STEAP3, STK24, STK4, STRN3, STRN4, STX3, STX4, STX7, STX8, SUCLA2, SUCLG2, SUMO2, SYNCRIP, TAF1C, TAGLN2, TAOK1, TARDBP, TATDN1, TBC1D10B, TBC1D14, TBC1D31, TBC1D9, TBX20, TBX3, TCEAL8, TCF25, TCF3, TCF7L2, TDRD3, TEAD1, TEAD4, TERF1, TEX261, TEX264, TFRC, THADA, THEM4, THOC2, THOC3, THRA, THRAP3, THTPA, TIAL1, TLCD1, TLCD3B, TLCD4, TLE3, TLE4, TLK1, TLNRD1, TM2D2, TM9SF3, TM9SF4, TMCO1, TMED10, TMED2, TMEM106B, TMEM147, TMEM167A, TMEM168, TMEM170A, TMEM33, TMEM37, TMEM38B, TMEM39A, TMEM41B, TMEM64, TMEM97, TMEM9B, TMPO, TNKS, TNKS2, TNPO1, TNPO2, TNRC18, TNRC6A, TNS3, TOLLIP, TOM1L2, TOMM20, TOMM40, TOMM70, TOR1AIP2, TOR2A, TP53, TPD52, TPD52L2, TPM1, TPM3, TRAK2, TRAPPC12, TRAPPC3, TRAPPC4, TRIAP1, TRIB1, TRIM24, TRIM8, TRIP12, TRMT1, TRMT10A, TRMT11, TRMT6, TRUB1, TSPAN14, TSPAN3, TSR2, TTC13, TTC14, TTC3, TTYH2, TUT7, U2AF1L4, UBAP2L, UBE2C, UBE2D1, UBE2D3, UBE2E1, UBE2F, UBE2H, UBE2L3, UBE2Q2, UBE2R2, UBE2V1, UBE2V2, UBE3C, UBE4A, UBFD1, UBQLN1, UBR5, UEVLD, UFD1, UFM1, UGCG, ULK1, ULK4, UNC50, UNKL, URM1, USP1, USP10, USP14, USP4, USP48, USP54, USP6NL, USP7, VAMP3, VAPA, VAT1, VAV1, VDAC1, VDAC3, VMP1, VPS11, VPS16, VPS25, VPS33A, VPS33B, VPS41, VPS45, VPS4B, VPS54, VPS8, VRK1, VRK2, VTI1B, WAC, WBP11, WDFY2, WDR43, WDR48, WDR5, WDR62, WDR7, WDR73, WDR77, WDR91, WNK1, WTAP, WWP2, XPO7, XPOT, XPR1, XYLB, YEATS4, YIPF3, YIPF4, YPEL2, YTHDF2, YWHAB, YWHAG, YWHAZ, ZBED4, ZBTB26, ZBTB40, ZBTB43, ZBTB44, ZC3H12A, ZCCHC3, ZDHHC20, ZDHHC24, ZDHHC3, ZDHHC6, ZFAND1, ZFAND3, ZFP91, ZFPL1, ZMYM4, ZNF106, ZNF148, ZNF260, ZNF292, ZNF414, ZNHIT1, ZNRF3, ZWINT, ZXDC, ZYG11B

Column: msb201265-s13.xls-Oct4_Up-PGM2L1
Caption: Supplementary File S12
Genes (817): AARD, ABCC1, ABCF2, ACBD3, ACBD5, ACOT7, ADAMTS19, ADAMTSL1, ADARB1, ADCY2, ADCY7, ADH7, ADM, AEBP2, AHNAK, AIFM1, AKAP9, AKT1, ALG6, ANGEL2, ANKIB1, ANKRD11, ANKRD13C, ANKRD17, ANKRD44, ANKRD54, ANTXR1, AP1S3, APBB2, APC, APLP2, APPL1, AREG, ARFIP1, ARG2, ARHGAP26, ARHGDIA, ARHGEF3, ARID4A, ARID4B, ARID5A, ARIH1, ARL3, ARL4A, ARMC9, ARSK, ASF1A, ASF1B, ATE1, ATF7IP, ATF7IP2, ATP10B, ATP1B1, ATP1B2, ATP7A, AUTS2, AXIN2, B3GNT2, B4GALT6, BAHD1, BAIAP2, BAMBI, BAZ2B, BBC3, BBS4, BCAS1, BCL2L11, BCL7C, BCL9, BCOR, BCORL1, BEX1, BICD2, BMI1, BMP15, BNC2, BNIP2, BPIFC, BRD3, BRDT, BSCL2, BTAF1, BTG1, BTG2, BTG3, BTK, BZW2, CABP1, CACHD1, CADM1, CALM1, CALM3, CAMSAP1, CAMSAP2, CAMTA2, CAPRIN1, CARD6, CARHSP1, CASP3, CATSPER2, CBX4, CCDC69, CCDC9, CCND2, CCND3, CCNYL1, CCPG1, CD163, CD164, CD24, CD2BP2, CD320, CD55, CD81, CDADC1, CDC14A, CDC25B, CDC27, CDC42SE2, CDCA7L, CDH2, CDH3, CDK5R2, CDK9, CDKN1A, CDKN1C, CDO1, CDYL, CEACAM1, CEBPB, CEBPZ, CENPC, CENPF, CEP170, CEP95, CGNL1, CHD1, CHRAC1, CHSY1, CIART, CIRBP, CITED2, CKAP5, CLSPN, CLTB, CNKSR3, CNN3, CNNM2, CNP, COLGALT2, CPD, CPSF6, CRK, CRTC2, CS, CSDC2, CTPS2, CTR9, CTTNBP2NL, CUL3, CUL4B, CXCL16, CYB5B, CYB5R3, CYFIP2, DAAM1, DBT, DCC, DDIT4L, DDX10, DDX27, DDX31, DDX46, DDX50, DENND2C, DENND4C, DEPDC5, DEPDC7, DGKD, DGKE, DHDH, DHX9, DIDO1, DLG5, DLST, DMRT3, DNAJB14, DNPEP, DOCK1, DOCK9, DRC9, DST, DTX3L, DUSP1, DUSP10, DUSP22, DUSP7, DVL1, DYNLL2, DYRK3, DZIP3, EBAG9, EDEM1, EFNB2, EFNB3, EGR1, EHBP1, EIF4E3, EIF5A2, ELAVL2, ELAVL3, ELF1, ELK1, ELK4, EMC6, ENC1, ENDOD1, ENO1, ENSA, EPC1, EPHB3, EPS8, ERCC4, ERN1, ERRFI1, EXOC3L2, EZH1, FAAH, FADS2, FAT3, FBXL12, FBXL16, FBXO45, FBXW2, FCGRT, FEM1B, FGF1, FGF5, FGF7, FIP1L1, FKBP11, FKBP5, FMR1, FN1, FNDC4, FOSL2, FOXJ3, FOXK2, FPGS, FRAT2, FSCN1, FXR2, FYCO1, FZD4, FZD5, FZD7, GABRP, GADD45A, GADD45GIP1, GALT, GAS2L1, GCC2, GCLC, GDA, GDAP1, GFPT1, GGNBP2, GINS3, GJA10, GLCCI1, GLIS2, GLIS3, GMEB2, GNAI1, GNB4, GPRASP1, GPT2, GRIPAP1, GSPT2, GTF2I, H2AJ, H2BC21, HABP4, HARS1, HBEGF, HCCS, HDC, HECTD2, HELB, HERPUD2, HEXIM1, HIC2, HIF1A, HIRA, HLTF, HM13, HMGN3, HNF1A, HNRNPDL, HS6ST2, HSD17B11, HSD17B12, HSD17B7, HSP90B1, HSPA1L, HSPA2, HSPA5, HTATSF1, IARS1, ICA1L, ICAM1, ICMT, ID4, IER3, IER5, IFNG, IFT81, IGBP1, IGF2BP3, IGFBP3, IGFBP4, IMPA1, INA, INSIG1, INTS3, INTS6L, IRF1, ITPR2, JAK2, JAM3, JMJD6, JUN, KCNC3, KCNN2, KCTD6, KIF1B, KIF2C, KIF3C, KIF4A, KIF5C, KIFC1, KLC4, KLHDC1, KLHL12, KLHL6, KLHL8, KMT2E, KRT28, LACTB, LAMP2, LBH, LDHB, LEF1, LENG1, LENG8, LIMA1, LIMCH1, LIN54, LMAN2L, LRBA, LRIG1, LRP6, LRR1, LRRC15, LRRC45, LRRFIP1, LTB, LTBP3, LYSMD1, LYSMD4, MAB21L2, MACO1, MAD2L2, MAFF, MAGED1, MAGI1, MAML1, MAN1A2, MAN2A2, MAP2K3, MAP3K5, MAPK8, MAPKAPK3, MAPKBP1, MARCHF3, MARCHF5, MARCHF8, MARCHF9, MARVELD1, MAT2B, MATR3, MBD1, MBD3L2, MBD5, MBNL3, MCC, MDH1, MED25, MEIS2, MEPCE, METTL3, MICU1, MID1IP1, MKNK2, MLLT10, MLLT3, MMP19, MND1, MNS1, MOGAT1, MPC2, MPDZ, MPV17, MRPL1, MRPS6, MSRB3, MTERF4, MXD1, MXI1, MYBL1, MYCN, MYH9, MYNN, MYO10, MYO5B, MYOM2, NABP1, NANOS1, NCF1, NCOA2, NDRG1, NDRG4, NECTIN3, NEFL, NETO2, NEUROG2, NFAT5, NFE2L2, NFIX, NFXL1, NHERF1, NHSL1, NLRP5, NOL8, NOTCH3, NPEPPS, NPPC, NPR3, NPTX1, NPTX2, NR2F2, NR4A2, NR6A1, NRARP, NRIP3, OAT, OGA, OGT, ORC1, ORC2, OXNAD1, P3H1, PACSIN2, PALS1, PANK1, PAPOLB, PARP9, PBX3, PCDH8, PCF11, PCGF6, PCP4L1, PCYT1B, PDCD4, PDCL, PDE3B, PDGFRL, PDK1, PDS5B, PDXDC1, PDZD2, PEG3, PELI1, PFN4, PGK1, PGRMC1, PHF14, PHF20, PHF21A, PHLDA1, PIGN, PIK3CD, PIK3IP1, PIK3R1, PIK3R3, PISD, PKD2, PKM, PKP3, PKP4, PLAGL1, PLCB1, PLEKHA1, PLEKHA3, PLEKHA7, PLK2, PLS3, PMAIP1, PNN, PNRC1, POFUT4, POLE4, POLR3C, POLR3E, POU2AF1, POU3F1, POU4F1, PPM1D, PPP1R12C, PPP1R16B, PPP3CB, PPP3CC, PPP4R3A, PPTC7, PRCP, PREP, PRICKLE1, PRKACA, PRKCD, PRKDC, PRKN, PRMT6, PROCR, PRPF38A, PRR12, PRR18, PSIP1, PSMD9, PTGER3, PTGER4, PTK2, PTMS, PTPN12, PTPN4, PTPRG, PTTG1, PXN, QDPR, RAB19, RAB27A, RAB30, RAB31, RAB34, RAB3IL1, RAB43, RAB4A, RAB6A, RABGEF1, RAD17, RAI14, RALBP1, RAMP3, RAP2A, RAPGEF2, RAPGEF5, RAPGEF6, RASGRP4, RASL11A, RASL11B, RASSF3, RB1, RBBP6, RBM12B, RBM18, RBM39, RBMX, RBSN, RCAN3, RCN2, RDX, REEP6, RELL1, RFX2, RGN, RGS16, RGS2, RHBDL3, RHOBTB1, RHOBTB2, RIC3, RIPK4, RND1, RNF103, RNF141, RNF170, RNF20, RNF43, RNF6, RNF8, RNGTT, ROBO1, ROCK1, RPGRIP1, RPP14, RPP25, RPS6KA6, RRM2B, RSPRY1, RUNX1T1, RWDD2A, RWDD4, SAP30, SAT2, SAXO6, SBNO1, SCAMP1, SCP2, SCYL2, SDC1, SDCBP, SDHD, SEC61A1, SEC63, SEMA7A, SEPTIN14, SEPTIN6, SERF2, SERPINE2, SERPINI1, SERTAD1, SESN1, SESN2, SESN3, SETD5, SFI1, SGPL1, SGSH, SGTB, SH3KBP1, SHB, SHPRH, SIAH2, SKAP2, SKI, SKP2, SLAIN1, SLC10A6, SLC12A6, SLC16A10, SLC16A13, SLC16A14, SLC20A2, SLC25A19, SLC25A28, SLC25A30, SLC25A33, SLC25A38, SLC25A42, SLC26A1, SLC26A3, SLC29A2, SLC2A1, SLC39A6, SLC43A2, SLC4A7, SLC52A1, SLC5A3, SLC6A9, SLC9A1, SLCO4A1, SLCO5A1, SLK, SNAI2, SNAPC3, SNN, SNTA1, SNX11, SOAT1, SOCS7, SOD2, SORBS2, SOX11, SPAG5, SPATA21, SPIN1, SPIN2A, SPOP, SPRY4, SPTY2D1, SPZ1, SRPK2, SRR, SRRM1, STARD7, STAU1, STC2, STK10, STK40, STMN1, STXBP1, STXBP5, STYX, SURF4, SUV39H2, SYCP3, SYNGR3, SYNJ2BP, SYNPO, SYT11, TACR3, TAF10, TAF3, TAF8, TAF9, TANC2, TBC1D1, TBC1D12, TBC1D23, TCF15, TCF20, TCTA, TDRD9, TDRKH, TEC, TENT5C, TERF2, TERF2IP, TFDP2, TFG, TGIF1, TGS1, THAP11, THAP12, THOC1, TIPE2, TIPRL, TLCD3B, TLCD5, TMCC3, TMCO2, TMEM158, TMEM161A, TMSB4X, TNFRSF12A, TNFRSF13C, TNFRSF19, TNPO3, TNRC6C, TOB2, TOMM34, TPBG, TPI1, TPP2, TPR, TPST1, TRIB3, TRIM25, TRIM41, TRIM44, TRIM56, TRPM3, TSC22D3, TSC22D4, TSEN2, TSLP, TSPAN33, TTBK2, TUBA1A, TUBA4A, TUBB, TUBB2B, TUFM, TWNK, UBE2A, UBE2D2, UBE2G2, UBE2S, UBE2W, UBFD1, UBN1, UCHL1, UGDH, UIMC1, UNC13C, UNC5B, UPK1A, USP19, USP32, USP9X, USPL1, UTP15, VASN, VGF, VPS13A, WAS, WDR27, WDR44, WDR70, WIPF1, WIPI1, XPO7, YBX2, ZBTB46, ZC3H13, ZC3H7A, ZCCHC2, ZDHHC20, ZFAND5, ZFP36, ZFP36L1, ZFP36L2, ZIC2, ZKSCAN1, ZMYM5, ZMYND11, ZNF276, ZSWIM5

Column: msb201265-s13.xls-Sall4_Down-HSPA4
Caption: Supplementary File S12
Genes (422): ABCC5, ABCF2, ABI2, ACADL, ACBD4, ACOT8, ACP1, ACTB, ACTG1, ACTL6A, ACTN4, ADAM17, ADCK1, ADCY9, AGO4, AHCY, AIFM1, ALG5, ALG8, ALS2, AMOT, AMOTL2, ANAPC11, ANKRD13A, ANKRD17, ANXA2, AP1S1, AP2M1, AP3M1, API5, APPBP2, ARAF, ARF1, ARHGAP9, ARIH2, ARL6IP1, ARPC4, ARVCF, ASCC2, ASH2L, ATG2A, ATG4C, ATN1, ATXN2, BAX, BCAS2, BHMT2, BLOC1S1, BTRC, CCDC127, CCDC43, CCDC93, CCN2, CCPG1, CCT4, CD9, CDC5L, CDIPT, CDS2, CDX2, CFDP1, CHCHD5, CHKA, CHMP4C, CHMP7, CHURC1, CLDN4, CLPTM1L, COPG1, COPS2, CORO1B, CORO1C, COX6B1, CPNE8, CSRP1, CTBP1, CUTA, CWF19L1, CXADR, CYC1, CYCS, CYP20A1, CYP2S1, DAB2, DAP, DCTN6, DDAH1, DDX17, DDX27, DEPTOR, DGAT2, DIABLO, DNMT3B, DNPEP, DPF3, DTWD2, ECT2, EEF1B2, EEF1G, EFTUD2, EGLN1, EHD1, EIF4H, ELP3, ENO2, ENTPD3, EPAS1, ETFA, EXTL3, FAS, FBXL20, FBXO6, FDX1, FGD1, FLNB, FUBP3, G3BP1, GABARAPL1, GABARAPL2, GABRP, GATA6, GCNT1, GGA2, GJA1, GLRX3, GMFB, GMPS, GOLPH3L, GOSR2, GPD2, GPR137B, GRHL2, GRK6, GRN, GSPT1, H1-4, H2AC8, H2BC21, HADH, HADHB, HAPLN4, HDDC3, HDGFL2, HDLBP, HEMK1, HK2, HMGA2, HNRNPL, HSD17B4, HUWE1, IDE, IDS, IGF2BP1, ING5, INSIG2, IRGQ, JADE1, JAKMIP1, JARID2, KBTBD2, KDELR2, KIFAP3, KLF5, KLHL27, KMT5B, KPNB1, KRR1, LATS2, LDB1, LDLR, LGALS8, LIG1, LIG3, LMAN1, LMO7, LOXL3, LRCH4, MAN2A2, MAP2K7, MATR3, MBD2, MCM10, MED12L, MED17, METTL1, MRAS, MRE11, MRPL17, MRPL19, MRPL49, MRPL52, MRPS2, MRPS25, MRPS6, MRTFA, MSH2, MSMO1, MTCH2, MTF2, MTIF3, MTRR, MYADM, MYEF2, MYH10, MYL6, MYO1C, MYSM1, NACA, NAGK, NAP1L1, NARS1, NASP, NCK2, NDRG3, NDUFA3, NDUFA8, NDUFB4, NDUFS6, NEDD4L, NFATC2IP, NID1, NMT1, NOL11, NOL6, NOS1, NPAS2, NPM1, NRF1, NSFL1C, NUDT16L1, OSBPL6, OSGEPL1, OVOL1, PARP1, PARVB, PCCB, PCNT, PCP2, PDGFA, PDHA1, PDLIM3, PDXK, PEF1, PELO, PERP, PFKFB2, PFKFB3, PGRMC1, PHYKPL, PIGT, PINK1, PITPNB, PITPNC1, PLAA, PLAC9, PLEKHH1, PNPLA6, POLD3, PORCN, POU5F1, PPAT, PPFIBP2, PPIB, PPIL3, PPM1A, PPP1R14A, PRC1, PRDX6, PREB, PREPL, PRIM1, PRP4K, PRPF8, PRRC2A, PSEN1, PSMD4, PSRC1, PTBP1, PTBP3, PTPA, PTPN13, QDPR, R3HDM2, RAB11FIP1, RAB18, RAB5B, RABIF, RABL3, RACGAP1, RAD23A, RAD23B, RAMP2, RAN, RBM14, RBM39, RBPJ, RCC2, RECQL, RIMS3, RNF7, RPA1, RPL12, RPL13A, RPS12, RPS17, RPS24, RPS3, RREB1, RSF1, RSRC2, RUVBL2, RXRA, RXRB, SAFB2, SAG, SAP18, SATB1, SCARB2, SCP2, SDHC, SELENOW, SERINC1, SETD6, SF1, SF3B2, SFRP1, SGIP1, SH2B3, SHMT2, SLC11A2, SLC12A7, SLC1A1, SLC25A36, SLC30A1, SLC35A2, SLC35F2, SLC35G1, SLC44A1, SLC4A11, SLC6A6, SLC6A8, SMARCA4, SMARCC2, SNURF, SNX30, SNX5, SNX6, SPNS1, SPSB4, STARD10, STARD4, STEAP3, STK16, STK4, STRN3, STX7, STX8, SULT1A1, TAF10, TAF12, TAF1B, TAF1C, TAOK1, TARDBP, TATDN1, TBC1D31, TBX20, TBX3, TCF25, TEAD4, TERF1, TFRC, TLCD3B, TLCD4, TLE4, TLN1, TMED10, TMEM38B, TMSB10, TNPO2, TNPO3, TOP1, TPD52, TPM4, TPP2, TRIM39, TRIM8, TSR2, TTC13, TTC14, TUBGCP3, UBE2C, UBE2L3, ULK1, ULK4, UNKL, UQCRC1, USP48, VDAC1, VDAC3, VPS33A, VPS33B, VPS41, VRK2, WAC, WASHC3, WDR13, WDR7, WIPI1, WIPI2, XPO7, XPOT, YIPF3, YWHAB, ZCCHC3, ZDHHC3, ZFAND1, ZMYM4, ZNF106, ZNF260, ZNHIT1, ZYX

Column: msb201265-s13.xls-Sall4_Up-HSPA2
Caption: Supplementary File S12
Genes (320): ABL2, ABTB2, ABTB3, ACBD5, ADH7, ADM, ADPRH, AHCTF1, AKT1, ANGEL2, ANKRD11, ANKRD13C, ANKRD17, ANKRD44, ANKRD52, ANKRD54, APAF1, ARF4, ARF6, ARHGDIA, ARID2, ARID4B, ARL4A, ATE1, ATP1B2, ATP7A, ATRNL1, AUTS2, AXIN1, B3GNT2, B4GALT6, BAMBI, BBC3, BCL2L11, BICD2, BMI1, BMPR2, BNC1, CAMK2N2, CAMTA2, CAPN7, CARD6, CARHSP1, CBFA2T2, CBX2, CCDC69, CCNI, CDC37L1, CDC42SE2, CDKL4, CDR2, CEACAM1, CEP170, CETN2, CFAP36, CHCHD3, CHD1, CHRNG, CHSY1, CHUK, CLCN3, COASY, COMMD3, CPSF6, CRK, CROT, CTDSP2, CTSA, CTTNBP2NL, CUL3, CYB5B, DAAM1, DDHD1, DDIT4, DDIT4L, DENND4C, DIDO1, DNAJB14, DNAJC1, DNER, DR1, DRC11, DST, DUSP16, DUSP7, DYNLL2, DYRK3, EBAG9, EDEM1, EFNB2, EFNB3, EIF4E3, EIF4EBP2, EIF5B, ELAVL2, ELF1, EML4, ENC1, ENY2, EPS8, ERN1, ETAA1, EXTL3, EZH1, FBXL12, FBXO21, FBXW2, FCHSD2, FEM1B, FEM1C, FGF4, FGF7, FOXJ3, FOXK2, FOXO1, FRAT2, FRS2, FUNDC1, FYCO1, FZD4, FZD7, GALNT2, GCLC, GCNT2, GDAP1, GINS3, GIT2, GLCCI1, GLI3, GLIS3, GNAI1, GNAQ, GNG12, GPT2, GRID2, GRINA, GRK2, GTF2I, HACD3, HEXIM1, HIC1, HIC2, HMGN3, HNRNPR, IFNAR1, IFT56, IFT81, IGF2BP3, IL7, IPO11, JAK2, KIF1B, KIF26A, KLF17, KLHDC1, KLHDC2, KLHL8, KPNA6, LDHB, LIMD1, LRBA, LRRC15, LRRFIP1, LTB, MACROD2, MAMDC2, MANEA, MARVELD1, MBD5, MED13, MFAP3, MINPP1, MLLT3, MMP19, MON1B, MOSMO, MSI2, MTMR3, NCOA2, NECTIN3, NEO1, NFE2L2, NPEPPS, NR2F2, NR6A1, ODF2, OOSP1, PACSIN2, PANX1, PAPOLB, PARD3, PBX3, PCDH1, PDGFRL, PDK1, PHC2, PHF14, PHF7, PHLDA2, PIGU, PIK3R1, PIK3R3, PKD2L2, PKP4, POU3F1, PPP1R16B, PPP3CB, PRKACA, PRKCD, PRMT2, PRR18, PTK2, PTPN9, RAB19, RAB22A, RAB4A, RAB8B, RABGEF1, RAD17, RAPGEF5, RASA2, RASAL2, RASGEF1B, RBBP6, RBM12, RDX, RHOBTB2, RHOV, RHPN2, RIC8B, RIN2, RIPK4, RNF103, RNF19A, ROBO1, ROCK1, RPP25, RRAGC, RREB1, RSPRY1, RTN2, RUNDC3A, RWDD2A, RYK, SAP30, SAXO6, SCAMP1, SCYL2, SDC1, SEC61A1, SESN1, SESN2, SESN3, SH3KBP1, SIAH2, SKAP2, SLAIN1, SLC10A6, SLC25A33, SLC2A1, SLC2A3, SLC37A3, SLC43A2, SMCR8, SNAPC3, SNX13, SOAT1, SOCS7, SOWAHA, SOX21, SP3, SP6, SPIN1, SPZ1, SQLE, ST6GAL1, STARD7, STK10, SUV39H2, SYCP3, SYVN1, TACR3, TAF4, TAF8, TAF9, TBC1D23, TBL1X, TCF12, TCL1A, TDRKH, TESK2, TFDP2, TGDS, TGS1, THAP11, TMCC3, TMEM129, TMEM164, TMIGD1, TOB2, TPM3, TUBB, TWF2, UBE2A, UBE2D2, UBE2R2, UBFD1, UBP1, UNC50, USP29, WDR1, WDR70, YBX2, ZCCHC2, ZDHHC24, ZDHHC6, ZFAND5, ZFP36L2, ZFYVE27, ZMYND11

Column: msb201265-s13.xls-Nanog_Down-SLC6A6
Caption: Supplementary File S12
Genes (168): ACP3, AEBP2, AGO4, ALG13, ANXA7, APPBP2, ARHGAP12, ARHGAP18, ARMC8, ASCC2, ATN1, ATP2B1, ATXN3, BET1, BTRC, BZW1, CAND1, CCDC43, CCT4, CDC73, CDYL2, CHM, CHMP4B, CHMP4C, CNN3, CNOT6, CPOX, CREB1, CRLS1, CUL3, CUL5, CYP20A1, DDAH1, DGUOK, DMD, DNMT3A, DNMT3B, DUSP11, EEF1G, EIF4E, EIF4H, ELOC, ENAH, ERC1, ETV6, FGFR2, FYTTD1, FZD3, GAS2L3, GFM1, GIT2, GLG1, GNAS, GPD2, GPR137B, GSK3B, GSPT1, GTF2E1, HADH, HNRNPC, HSPA4, HSPA8, IDH1, IQGAP3, LETMD1, LRIG2, MAP4K3, MARCHF6, MBNL2, MDH1, MEMO1, METAP2, MLLT10, MOB4, MTSS1, MYO1B, MYO9A, NDC1, NEDD4L, NID1, NKAP, NPAT, NUCKS1, NUP37, PAFAH1B2, PARVB, PCF11, PERP, PIGN, PKNOX1, PLD3, POU2F3, PRKAA1, PSMC6, PTPN2, PTPN22, RAB11FIP5, RAB12, RACGAP1, RAD23B, RAN, RANBP2, RAP1A, RASGRP2, RBM39, RBMS1, RBPMS, RHBDD1, RIOK3, RPAIN, RPS3, RREB1, RSF1, RWDD4, SATB1, SCARB2, SEH1L, SEMA4B, SEPTIN8, SERBP1, SF3B1, SF3B2, SLC12A7, SLC1A1, SLC44A1, SLC7A2, SMC6, SNX5, SP1, ST13, STAG1, STAG2, STARD4, STK24, STK38, SUCLG2, SUDS3, SUGT1, SYNCRIP, TBL1XR1, TBX3, TCF19, TIMM9, TLCD4, TMEM106B, TMEM164, TMEM33, TMEM41B, TMEM64, TMPO, TUFM, UBE2E3, UBE2L3, UBE2U, UBE2V2, UBR2, UCK2, UQCC1, VPS33B, WDR37, WIPF1, WWTR1, XPO1, YWHAB, YWHAE, YY1, ZMYM2, ZNF106

Column: msb201265-s13.xls-Nanog_Up-HSPA2
Caption: Supplementary File S12
Genes (258): ACSL1, ADM, AKAP9, ALYREF, ARF4, ARG2, ARID5A, ARID5B, ARMC9, ARRDC2, ASPH, ATP1B1, ATR, B4GALT5, BFSP1, CABP1, CAPRIN2, CARHSP1, CBLN1, CBX4, CCDC88A, CD163, CD81, CDADC1, CDC14A, CDH2, CDK5R1, CDK9, CDKL4, CDKN1A, CDO1, CENPF, CEP41, CEP55, CETN2, CHKA, CHSY1, CLTA, CLVS2, CNKSR3, CNNM2, COMMD3, CREM, CYFIP2, DAZL, DCBLD2, DCP2, DCUN1D5, DEPDC5, DNAJC18, DRC11, DST, DUSP9, DYDC1, DYRK2, EFNB1, EHBP1, EIF4E3, ELAVL2, ELMO1, EMID1, EMILIN2, EN2, EPHB3, ERG, ETV1, EVL, FGD6, FNDC3A, FOSL2, FOXM1, FZD4, FZD5, FZD7, FZD9, GADD45A, GATB, GCC1, GCLC, GDAP1, GLCCI1, GNAI1, GRINA, GSPT2, GYG1, H2BC21, HDLBP, HEG1, HERPUD2, HM13, HOMEZ, HS6ST2, HSPA1L, HSPA4L, ICAM1, ID2, ID4, IER5, IFT81, IGFBP3, IL7, INA, INSM1, INTS6L, IQGAP2, IRAK1BP1, ITGAE, JADE2, JAG1, KALRN, KBTBD7, KCNJ14, KMT2E, KMT5C, LAMP2, LBH, LCMT2, LHX2, LIMD1, LMNA, LMO4, LRRC2, MACROD2, MAMDC2, MAPK9, MARCHF3, MARVELD1, MBD5, MCU, MEPCE, MEX3A, MINPP1, MLF1, MLLT11, MLLT3, MMAB, MNS1, MPL, MRPS6, MYBL1, NABP1, NARF, NCF1, NCOA2, NHERF1, NLRP6, NPTX1, NPTX2, NR6A1, NRARP, NRIP3, NSUN7, NT5DC2, OAT, OOSP2, OSGIN2, PAPOLB, PCDH19, PCED1A, PDE3A, PDK1, PGK1, PHC2, PIAS3, PIK3R1, PIK3R3, PLAGL1, PLK2, PMAIP1, PNRC1, PPP1R16B, PPP1R3C, PPP2R5C, PPP3CB, PRKCD, PRMT6, PRPF38A, PSMF1, PTBP2, PTER, PTGER4, PTTG1, RAB19, RAB4A, RAF1, RANBP9, RAP2A, RASGEF1B, RASL11B, RASSF4, RBM15, REEP6, RHBDD2, RIOX2, RIPK4, RND1, RNF103, RNF128, RSPRY1, RUNX1T1, SBK1, SCLT1, SEPHS2, SEPTIN6, SERINC3, SERPINI1, SF1, SH3RF1, SHROOM2, SLC16A10, SLC19A2, SLC25A30, SLC25A35, SLC26A1, SLC31A1, SLC35A5, SLC39A6, SP4, SPRY4, STIM1, SUMF1, SYNJ2BP, SYNPO, TACR3, TAGAP, TDRKH, TEX12, TEX15, TGFB2, TLK2, TMED5, TMEM129, TMPRSS11A, TMTC1, TNFSF13, TOB2, TOLLIP, TOR1AIP2, TRIM44, TRIM72, TSLP, TTC14, TTN, TUBB2B, TWF2, TXNRD1, TYW2, UBE2D1, UBE2T, UBFD1, VEGFA, VPS29, WAS, WDR76, ZNF260, ZNF318, ZNF414, ZXDC

Column: msb201265-s8.xls-Down-regulated_genes-Vesicle-mediated_transport
Caption: Supplementary File S7
Genes (144): ACTB, ACTG1, ACTL6A, ACTR1A, ACTR1B, ACTR8, ADPRH, AP1M2, AP1S1, AP2A2, AP2M1, AP2S1, AP3B1, AP3M1, AP3S2, AP4E1, AP4M1, APPBP2, ARF1, ARF3, ARFRP1, ARHGEF1, ARL8B, BET1, CDC16, CDC42, CHM, CHMP2B, CLINT1, COPB2, COPZ1, CORO1C, CRB3, CSNK1D, CSNK1E, CSNK1G1, CYTH2, DCTN4, DDHD2, DLC1, DNAJC21, DNAJC24, DNM2, DOC2A, DOCK5, DYNLT1, EHD1, EPN2, EPS15L1, ERC1, EXOC3, EXOC6, GAK, GAPVD1, GDI2, GGA2, GOSR1, GOSR2, GRTP1, IGF2R, ITSN1, ITSN2, KDELR2, KIF13B, KIF16B, KIF20A, KLHDC10, KLHDC2, LLGL1, LOXL3, LRWD1, LYN, M6PR, MCOLN1, MRAS, MTMR6, MTMR9, MYH10, MYO1C, MYO9A, NAPG, NRAS, PIK3CA, PTPN9, RAB11B, RAB12, RAB14, RAB18, RAB2A, RAB5B, RAB5C, RAB8A, RABGAP1, RABL3, RAC1, RAMP2, RAP1A, RND2, RNF5, SAG, SCAMP2, SCAMP4, SCAMP5, SCFD1, SEC13, SEC24B, SEC24C, SEH1L, SGSM1, SLC37A3, SNAP23, SNX18, SNX2, SNX27, SNX3, SNX30, SNX5, SNX6, SSR1, STAM2, STX3, STX4, STX7, STX8, STXBP2, TBC1D10B, TBC1D14, TM9SF4, TOM1L2, TRAPPC4, TRIP13, TSC2, USP6NL, VAMP3, VAPA, VPS33A, VPS33B, VPS45, VPS4B, VRK2, VTI1B, WDFY1, WDFY2, YIPF4

Column: msb201265-s8.xls-Down-regulated_genes-Endocytosis
Caption: Supplementary File S7
Genes (77): ACTB, ACTG1, ACTL6A, ACTR1A, ACTR1B, ACTR8, AP1M2, AP1S1, AP2A2, AP2M1, AP2S1, AP3M1, AP3S2, AP4E1, AP4M1, ARHGEF1, CDC42, CLINT1, COPB2, CORO1C, CRB3, CSNK1D, CSNK1E, CSNK1G1, DNM2, DOCK5, EHD1, EPN2, EPS15L1, GAK, GAPVD1, GGA2, IGF2R, ITSN1, ITSN2, LOXL3, M6PR, MCOLN1, MRAS, NRAS, PIK3CA, RAB11B, RAB12, RAB14, RAB18, RAB2A, RAB5B, RAB5C, RAB8A, RABL3, RAC1, RAMP2, RAP1A, RND2, RNF5, SAG, SCAMP2, SCAMP4, SCAMP5, SLC37A3, SNX18, SNX2, SNX27, SNX3, SNX30, SNX5, SNX6, STAM2, STX3, STX4, STX7, TM9SF4, TOM1L2, TSC2, VRK2, WDFY1, WDFY2

Column: msb201265-s8.xls-Down-regulated_genes-Lysosomal_transport
Caption: Supplementary File S7
Genes (13): AP3D1, GGA2, LAMP1, MCOLN1, STAM2, TOM1L2, VPS16, VPS33A, VPS33B, VPS41, VPS8, WDFY1, WDFY2

Column: msb201265-s8.xls-Down-regulated_genes-Exocytosis
Caption: Supplementary File S7
Genes (53): ACTB, ACTG1, ACTL6A, ACTR1A, ACTR1B, ACTR8, ADPRH, CDC16, COPB2, CYTH2, DNAJC21, DNAJC24, DOC2A, EXOC3, EXOC6, GRTP1, KDELR2, LLGL1, LYN, MRAS, NAPG, RAB11B, RAB12, RAB14, RAB18, RAB2A, RAB5B, RAB5C, RAB8A, RABGAP1, RABL3, RAC1, SAG, SCAMP2, SCAMP4, SCAMP5, SCFD1, SEC13, SEH1L, SGSM1, STX3, STX4, STX7, STX8, STXBP2, TBC1D10B, TBC1D14, TRIP13, USP6NL, VAMP3, VPS33A, VPS33B, VPS45

Column: msb201265-s8.xls-Down-regulated_genes-Phosphate_metabolism
Caption: Supplementary File S7
Genes (34): ACP2, ACP5, ACYP1, BPNT1, BRAF, CD84, GIT1, HDHD2, KLHL27, LAMTOR2, MAP2K2, MAP2K7, MAP4K3, MAP4K5, NADK, NDUFV3, NEK3, OXSR1, PIK3CA, PLPP1, PON2, SLC25A10, SLC25A11, SLC25A16, SLC25A20, SLC25A3, SLC25A4, SLC25A5, SLC25A53, SLC37A3, SLK, STK24, STK4, TAOK1

Column: msb201265-s8.xls-Down-regulated_genes-RNA_localization
Caption: Supplementary File S7
Genes (16): DLC1, DYNLT1, IPO5, NEDD1, NPLOC4, NUP107, RAE1, RAN, SEC13, SEH1L, THOC6, TNPO3, WDR43, WDR5, WDR62, WDR7

Column: msb201265-s8.xls-Down-regulated_genes-Localization
Caption: Supplementary File S7
Genes (20): CASK, DLC1, DYNLT1, IPO5, MPP1, NEDD1, NPLOC4, NUP107, PARD6B, PLEKHF2, RAE1, RAN, SEC13, SEH1L, THOC6, TNPO3, WDR43, WDR5, WDR62, WDR7

Column: msb201265-s8.xls-Down-regulated_genes-Lipid_metabolism
Caption: Supplementary File S7
Genes (115): ABCD3, ACAD9, ACADL, ACADM, ACADS, ACAT2, ACBD4, ACOT9, ACP1, ACP2, ACSF2, AGPAT2, AGPAT5, ANXA2, ANXA7, ANXA9, ATP11B, ATP13A3, ATP2B1, BPNT1, CASK, CCT2, CDIPT, CDS2, CEPT1, CHKA, CHPT1, CNBP, CRLS1, CYB5A, CYP20A1, CYP2S1, DCTN6, DECR1, DECR2, DGAT2, DGKZ, DHRS7B, EBPL, ECHDC2, EIF2B3, ETFA, ETNK1, FAS, FDPS, FDX1, GPD1L, GSTA2, HADH, HADHA, HDLBP, HEXA, HSD17B4, IDS, INSIG2, ISYNA1, KLHL27, LPGAT1, MCAT, MCCC1, ME1, MED1, MSMO1, MTMR6, MTMR9, NACA, NUDT3, NUDT4, OSBPL3, OSBPL6, OSBPL8, PCCB, PELP1, PEX19, PIK3CA, PISD, PITPNB, PITPNC1, PLAA, PLCD1, PLD3, PLPP1, PNLIPRP2, PNPLA6, PRKAG1, PRKCSH, PSAP, PTDSS1, PTEN, RNF5, RXRA, RXRB, SARDH, SC5D, SCARB2, SELENOI, SGPP1, SLC25A10, SLC25A11, SLC25A16, SLC25A20, SLC25A3, SLC25A4, SLC25A5, SLC25A53, SLC37A3, SSH1, ST6GALNAC4, STARD10, STARD4, SULT1A1, TNS3, TSC2, UGCG, YPEL2
